Paper: PMC5466390
Source: Rummagene, which extracts columns of genes from supplementary tables. Genes are given as human symbols even where the study used another organism, and not in the table's order.

Column: ijmm-40-01-0164.nxml--Genes
Caption: The primers of the target genes investigated in the present study are listed in **Table II**  Primer sequences used in the RT-qPCR analysisMMP3MMP13ADAMTS4ADAMTS5IL-6CCL2CCL5CXCL10GAPDH
Genes (9): ADAMTS4 ADAMTS5 CCL2 CCL5 CXCL10 GAPDH IL6 MMP13 MMP3
